Paper: PMC11998066
Source: Rummagene, which extracts columns of genes from supplementary tables. Genes are given as human symbols even where the study used another organism, and not in the table's order.

Column: jp4c08758_si_001.pdf-7-C1
Genes (6): PSMD1 C3 C2 C4A C6 C5
